Gene lists read by software from the paper's tables and supplementary files (Rummagene). Names were converted to human gene symbols, whatever the organism studied; row order is not kept.

Genes (492): ABI1 ABI2 ABLIM1 ACAP2 ACBD5 ACD ACTN1 ACTN4 ADAM22 ADGRB3 ADGRL2 ADGRL3 AFDN AFF3 AFG2A AGAP1 AGGF1 AHDC1 AK9 AKAP11 AKAP9 AKT3 ALG9 ALMS1 AMPH ANK2 ANKRD12 ANKRD36 ANKRD36C ANKS1A AP1AR AP3D1 AP3S1 APBA2 APBB1 APBB2 APLP2 APP ARFIP1 ARHGAP10 ARHGAP17 ARHGAP21 ARHGEF11 ARHGEF12 ARHGEF2 ARIH2 ARL8A ARL8B ARMCX4 ARNT2 ARRB2 ASAP1 ATF2 ATL1 ATP11A ATP2B4 ATP6V1H ATXN1 AUP1 B4GALNT1 BBS7 BCAS3 BEND6 BIN1 BRAF BRD10 C1orf35 C2CD5 CACNB1 CADM1 CADM2 CALCRL CAMK2B CAMK2D CAMK2G CAMSAP1 CAMSAP2 CAPN7 CAPRIN2 CASK CAST CCDC125 CCDC136 CCDC14 CCDC181 CCDC191 CCDC34 CCDC66 CCSER2 CD46 CD47 CDC73 CDK14 CECR2 CEP164 CEP78 CEP89 CERT1 CHCHD3 CHD2 CHD3 CHI3L1 CHL1 CHN1 CHPT1 CIZ1 CLASP2 CLIP1 CLIP2 CNTRL COL11A1 COP1 CPLANE1 CRTC1 CSDE1 CTNND2 CTTN CYRIB DCLK1 DCLK2 DCP1A DCTN1 DIP2B DLG1 DLG3 DLGAP1 DLGAP4 DMXL2 DNAI4 DNM1 DNM3 DNMT3A DOCK4 DOCK9 DRC4 DST DTNB DYNC1I2 ECPAS EDIL3 EHBP1 EIF4E3 EIF4G1 EIF4G3 EML4 ENTR1 EPB41 EPB41L1 EPB41L2 EPN1 EPS15 ERC1 ERCC1 ERO1A ESYT2 ETV1 ETV5 EVI5 EWSR1 FAM135A FAM13A FAM168A FAM185A FBXW8 FCHSD2 FEZ2 FGFR1 FKBP15 FLOT1 FNBP1 FNBP1L FNDC3B FNIP2 FOXJ3 FRMD4A FYRD1 GABBR1 GALK2 GAPVD1 GAS7 GIGYF2 GIT2 GLCCI1 GNAS GOLGA2 GOLGA4 GPHN GRB10 GRIA2 GTPBP4 GUSB HDAC8 HEATR1 HERC4 HIVEP2 HLCS HM13 HOOK3 IL1RAP INPP4A INPP5K INVS ITPRID2 ITSN2 JAKMIP2 JMJD1C JTB KAT6B KAT7 KCNMA1 KDM2B KDM3B KHDRBS3 KIAA0753 KIF1B KIF21A KIF2A KLC1 KLHL24 LARP4 LCOR LIN54 LMO7 LRBA LRCH2 LRRFIP1 LRRFIP2 LSM14B LTO1 MACF1 MACROH2A1 MADD MAGI1 MAGI2 MAN2B1 MAP2 MAP3K4 MAP4 MAP4K4 MAPK14 MAPK8 MAPK8IP1 MAPK9 MARK3 MBP MEAF6 MEF2A MEF2C METTL8 MFF MFN1 MICAL1 MINK1 MIPEP MKLN1 MKNK1 MON2 MPDZ MPHOSPH9 MPZL1 MRTFB MTA3 MTSS1 MTSS2 MYG1 MYH10 MYO18A MYO9A MYO9B NAA50 NAP1L1 NAV2 NCAM1 NCOR2 NEK1 NF1 NFASC NID1 NOC4L NOL10 NPTN NRCAM NSMF NTM NTRK3 NUBP1 OCIAD1 OFD1 OGDH OPHN1 OSBPL6 OSBPL8 OXR1 PAAF1 PACC1 PALM2AKAP2 PAN3 PCNX1 PDE4D PDE4DIP PDE8A PDE9A PHACTR1 PHF14 PHF20L1 PHF21A PHF3 PIBF1 PICALM PIKFYVE PILRB PKD2 PKM PKN2 PKP4 PLA2G6 PLEC PLEKHA1 PLEKHA5 PLEKHM1 POU2F1 PPFIA1 PPFIBP1 PPIP5K2 PPP1R12A PPP2R3C PPP2R5C PRIMPOL PRKACB PRPF18 PRUNE1 PRUNE2 PSAP PSD3 PSRC1 PTBP3 PTK2 PTPRA PTPRD PUF60 PUM2 PXDN QKI R3HDM1 R3HDM2 RAB11FIP3 RAB6A RABEPK RAC1 RALGPS1 RAPGEF4 RAPH1 RBBP8 RBM25 RBM6 RERE RIF1 RIMS2 RIPK1 RNF138 RNF180 RNF38 RNF44 RNPEP RPS10-NUDT3 RRAGB RUFY2 RYK SCAPER SCP2 SCRIB SDAD1 SEC24A SEC31A SEC61A1 SENP6 SETD5 SFT2D2 SGCE SGIP1 SH3GLB2 SH3KBP1 SH3PXD2A SHISA5 SHTN1 SIK3 SIPA1L2 SLAIN1 SLAIN2 SLC12A2 SLC12A6 SLC44A3 SLC8A1 SLMAP SMAP1 SMARCE1 SMG7 SMPD4 SNAP25 SNRPA1 SNX14 SNX2 SORBS1 SPAG16 SPAG9 SPAST SPATA6 SPECC1 SPI1 SPIDR SPIRE1 SPOCK1 SRPK2 SRRM1 SSBP4 SSH2 SSR1 STX16 STXBP4 STYX SUN1 SYNE2 TAF12 TAF1D TAF6 TANC2 TARBP1 TARS2 TCF12 TENT2 TERF1 THAP12 THBS2 TIAM1 TIMM50 TLK2 TMCC1 TMEM135 TMX2 TNPO1 TNS1 TNS3 TOP6BL TPD52 TPM1 TPM3 TRAF3 TRAPPC9 TRIM14 TRIM24 TRIM9 TRIO TRO TTC19 TTC28 TTLL5 TUT4 TXNDC16 U2AF1 UACA UBAP2L UBE3A UBR1 UBR3 UBTF UBXN2B UGGT2 UIMC1 UNC80 USP37 UTRN VAV2 VEZT VPS37A WASF3 WDPCP WDR7 YY1 ZDHHC20 ZEB1 ZEB2 ZHX3 ZMAT2 ZMIZ1 ZMIZ2 ZMYM2 ZMYM4 ZMYM5 ZMYND8 ZNF160 ZNF207 ZNF286A
Column: 41467_2022_28253_MOESM5_ESM.xlsx-MXE_rMATS-geneSymbol
Caption: Supplementary Data 3

Genes (23): AFTPH BLTP1 CCDC14 CCDC66 CELF2 CEP170 CHD8 GALT HUWE1 IRF2BP2 KAT6B KIF2A MAPRE3 MARF1 PCMT1 PLP1 POLR2E SNRNP70 USP5 WDR45 XPNPEP1 ZMYND8 ZNF652
Column: 41467_2022_28253_MOESM5_ESM.xlsx-A5SS_rMATS-GeneID; 41467_2022_28253_MOESM5_ESM.xlsx-A5SS_rMATS-geneSymbol
Caption: Supplementary Data 3

Genes (33): ANKRD44 APBB1 ASNS BRD9 CACNA2D1 CAMK2B CAMK2D CASK CDK5RAP2 CEP170 CLINT1 CNIH4 DDX39B EPB41L3 FYRD1 HECTD1 HIPK2 HNRNPK KMT2A MPHOSPH9 MTA1 NPTN PFN2 PHF21A PSIP1 QKI SCYL1 SEC14L1 SSBP2 SYNJ1 TEX2 TRPC4AP WSB1
Column: 41467_2022_28253_MOESM5_ESM.xlsx-A3SS_rMATS-GeneID; 41467_2022_28253_MOESM5_ESM.xlsx-A3SS_rMATS-geneSymbol
Caption: Supplementary Data 3

Genes (6): EIF4A2 FTH1 MAP7D1 P3H1 TPM3 TRO
Column: 41467_2022_28253_MOESM5_ESM.xlsx-RI_rMATS-GeneID; 41467_2022_28253_MOESM5_ESM.xlsx-RI_rMATS-geneSymbol
Caption: Supplementary Data 3

Genes (1387): AACS AAK1 AASDHPPT ABCA2 ABCC1 ABHD14B ABI2 ABI3BP ABLIM1 ABLIM2 ABLIM3 ABR ACAP2 ACOT7 ACSBG1 ACSL4 ACTB ACTN1 ACTN2 ACTR1A ACTR3B ACYP1 ADAM23 ADAP1 ADCY1 ADCY2 ADGRF5 ADGRL1 ADGRL2 ADGRL3 ADORA1 AFAP1 AFDN AFF3 AFMID AFTPH AGA AGAP1 AGAP2 AGAP3 AGFG1 AGPAT3 AGRN AHCYL1 AK2 AK5 AKAP19 AKAP9 AKIRIN1 AKT2 ALDH1A1 ALDH1A3 ALDH1L2 ALDOA ALYREF AMN1 AMPH ANK2 ANK3 ANKRD12 ANKRD18B ANKRD24 ANKRD30B ANKRD36C ANKS1B ANO6 ANP32E ANXA7 AP1AR AP1B1 AP1S1 AP1S2 AP2A1 AP2M1 AP3B1 AP4S1 APAF1 APBA2 APBB1 APBB2 APC2 APLP2 APOC1 APP ARF4 ARFGAP1 ARHGAP11A ARHGAP24 ARHGAP32 ARHGAP35 ARHGAP39 ARHGEF12 ARHGEF2 ARHGEF3 ARHGEF7 ARL8A ARL8B ARMCX5 ARNT2 ARPP19 ARRB1 ASAP1 ASAP2 ASAP3 ASF1B ASPH ASPHD1 ATF2 ATF7IP ATG13 ATL1 ATP11B ATP1A2 ATP1A3 ATP2A2 ATP2B1 ATP2B2 ATP2B4 ATP5IF1 ATP6V0A1 ATP6V0C ATP6V1H ATP8A1 ATRAID ATXN1 ATXN7L3 AURKB B3GAT1 B3GNT5 B4GALNT1 BACE1 BANF1 BBLN BCAR1 BCAS3 BCL2 BCL2L13 BCL9L BCOR BEST3 BEX3 BEX4 BICD2 BICDL1 BIN1 BIRC5 BLTP1 BLVRB BMF BMPER BOLA2B BORCS8 BRCA1 BRCA2 BRD2 BRD9 BRIP1 BRWD1 BSCL2 BSPRY BTBD10 BTBD3 C11orf68 C15orf61 C17orf67 C18orf54 C1QBP C1S C1orf21 C1orf226 C2CD2L C2CD5 C2orf80 C4orf50 C5 C5AR1 C5orf63 C6orf89 C8orf33 C8orf34 CABP1 CACHD1 CACNA1B CACNA1E CACNA1G CACNA2D1 CACNA2D3 CACNB1 CACNB2 CACNB3 CADM2 CADM3 CADPS CADPS2 CALB1 CALB2 CALCRL CALM1 CALN1 CAMK1D CAMK2A CAMK2B CAMK2D CAMK2G CAMK4 CAMKK2 CAMTA1 CAMTA2 CAP2 CAPS CASC3 CASD1 CASK CASP6 CBLN2 CCDC136 CCDC150 CCDC61 CCM2 CCNB2 CCNG1 CCPG1 CCSAP CCSER1 CD163 CD200 CD226 CD276 CD2BP2 CD46 CD63 CD99 CD99L2 CDC42 CDC45 CDH13 CDH18 CDH8 CDIP1 CDK17 CDK2AP2 CDK5RAP2 CDS2 CDYL CELF1 CELF2 CELF4 CELF5 CELSR1 CELSR3 CENPF CENPK CENPX CERS6 CES4A CFAP90 CFAP97 CFDP1 CFI CFL1 CHD7 CHI3L1 CHI3L2 CHL1 CHN1 CHRD CHRNA2 CHTF8 CINP CIT CKB CLASP2 CLCC1 CLDN10 CLEC2B CLEC2D CLIP1 CLIP2 CLNS1A CLTA CLTB CLVS1 CMAS CMTM1 CMTM3 CNIH2 CNIH4 CNKSR2 CNKSR3 CNP CNST CNTNAP1 CNTNAP2 COASY COL19A1 COL1A1 COL1A2 COL8A1 COLEC12 COMMD2 COMMD6 COX7A1 COX7C CP CPEB1 CPM CPNE3 CPNE4 CPNE6 CPSF6 CPVL CREB1 CREG2 CRIPT CRLF1 CRTAC1 CRTC1 CRY2 CRYL1 CRYM CSF1R CSF2RA CSNK1A1 CSRP2 CSTF2 CSTF3 CTNND2 CTSC CTSD CUTA CYLD CYP2E1 CYP46A1 CYREN CYRIB CYTH2 DACT3 DBN1 DBNDD1 DCAF8 DCBLD2 DCLK1 DCLK2 DCTN1 DCTN2 DCTPP1 DDHD2 DDX54 DDX60L DENND2A DENND4B DENND5A DGKB DIAPH3 DIO2 DISP1 DLEU7 DLG1 DLG2 DLG3 DLG4 DLGAP1 DLGAP3 DLGAP4 DLGAP5 DMAC1 DMPK DNAAF11 DNAJB2 DNAJB5 DNAJC5 DNM1 DNM1L DNM3 DOC2A DOCK4 DOCK9 DOP1A DPF2 DPY19L1 DPYD DST DTNB DTNBP1 DUS3L DVL1 DVL3 DYNC1I2 DYNLT1 ECI2 ECT2 EDEM3 EEF1AKMT3 EEF2 EGFL7 EGLN2 EHBP1 EIF1 EIF3M EIF4G1 EIF4G2 EIF4G3 EIF5A2 ELAVL1 ELAVL4 ELK3 ENO2 ENTPD4 EPB41L1 EPB41L2 EPB41L3 EPB41L4A EPB41L5 EPHB6 EPN1 EPS15 ERC1 ERF ERGIC3 ERLEC1 ESPL1 ETNPPL ETS1 EVI5L EVL EWSR1 EXO1 EXOC7 FABP3 FADS2 FAIM FAIM2 FAM111A FAM111B FAM114A1 FAM120A FAM131A FAM135A FAM153A FAM156B FAT1 FAT3 FBRSL1 FBXL15 FBXL18 FBXL2 FBXO41 FBXO44 FBXO5 FBXW7 FCGR2A FERMT2 FEZ2 FGD6 FGFR1OP2 FHDC1 FHL1 FILIP1 FIP1L1 FKBP11 FMN2 FNBP1L FOXJ3 FOXM1 FPGS FRMD4A FRMPD2 FSD1L FSTL4 FUBP3 FUNDC1 FXYD5 GABARAP GABRA2 GAD1 GALNT17 GALNT8 GBP2 GCA GCFC2 GDA GFAP GGT5 GIT1 GIT2 GKAP1 GLIPR2 GLS GLS2 GMDS GNAI2 GNAO1 GNAQ GNAS GNL2 GOLM2 GOPC GPATCH4 GPHN GPM6B GPR137 GPR61 GPX4 GRAMD1A GRAMD4 GRIA1 GRIA3 GRIA4 GRIK1 GRINA GRIP1 GRK2 GRM5 GSTM5 GTSE1 GUK1 GUSB H2AC6 H2BC18 H3-3B HAT1 HAX1 HBG2 HCFC1R1 HDAC2 HECW1 HERC5 HEXB HIF1AN HIVEP2 HJURP HK1 HM13 HMGA2 HMGN5 HNRNPM HOOK2 HOXD3 HPCA HPCAL1 HS3ST2 HSD17B6 HSPB1 IDH3B IDH3G IDO1 IFI30 IFI44L IFIT3 IGF2BP2 IGF2BP3 IGFBP2 IGFBP7 IGSF3 IL1RAP IL32 INF2 INPP4A INPP4B INPP5F IPO9 IQGAP2 IQSEC2 IRF2BP2 IRGM ISLR2 ITFG1 ITGA3 ITGB1 ITGB3BP ITGB4 ITGBL1 ITM2C ITPKA ITPR1 ITSN1 ITSN2 JAKMIP1 JMJD1C JMJD6 JUP KALRN KANK1 KAT6B KAZN KCNA6 KCNAB2 KCNC3 KCNC4 KCNH3 KCNMA1 KCNN2 KCNQ2 KCNQ5 KCNV1 KCTD13 KCTD16 KCTD17 KCTD3 KCTD4 KCTD5 KDM3B KDM4C KIAA0513 KIAA1217 KIAA1671 KIAA2012 KIDINS220 KIF13A KIF18A KIF18B KIF20A KIF23 KIF2A KIRREL3 KLC1 KLC2 KLF13 KLHL24 KLHL25 KLHL29 KNDC1 KNL1 KSR1 KTN1 L1CAM LAMA4 LAMB3 LAMP2 LAMTOR3 LAMTOR5 LCA5 LDB1 LDB3 LEPROTL1 LIMCH1 LIMS1 LINGO1 LIPA LMNB1 LMO3 LMO7 LNX1 LOXL2 LPAR6 LPGAT1 LRATD1 LRIF1 LRP3 LRP6 LRRC7 LRRFIP1 LRRFIP2 LRRK1 LRRTM4 LSP1 LUC7L LUC7L3 LY6E LYNX1 LYZ MACF1 MAD2L2 MADD MAGI1 MAGI2 MAML1 MAP1A MAP1LC3A MAP2 MAP3K10 MAP3K12 MAP3K13 MAP4 MAP7 MAP7D3 MAPK3 MAPK8IP3 MAPK9 MAPKBP1 MAPRE2 MAPRE3 MAPT MARCHF3 MARF1 MARK3 MAST1 MAT2B MATK MATR3 MBNL2 MCF2L2 MCFD2 MCM10 MCM2 MCM5 MDK ME3 MEAF6 MECOM MED20 MEF2A MEF2C MEF2D MEIS3 MELTF METTL26 METTL9 MFF MFSD1 MFSD6 MGAT4C MGAT5B MGP MIB1 MICAL2 MICOS13 MICU2 MICU3 MINK1 MKRN1 MLIP MMS22L MNAT1 MOB1A MON2 MORF4L1 MORF4L2 MOV10 MPC2 MPG MPRIP MRPL10 MRPL24 MRPL34 MRPL40 MRPL42 MRPL51 MRPS6 MRTFB MS4A6A MSANTD3 MSH6 MSR1 MST1 MTCH1 MTCL1 MTCL3 MTHFD2 MTSS1 MX1 MXD3 MXI1 MXRA7 MYADM MYG1 MYH10 MYLK4 MYO16 MYO18A MYO5A MYT1L NAALADL2 NAB1 NAP1L1 NAPB NAV2 NAV3 NBEA NCALD NCBP2 NCDN NCEH1 NCK1 NDC80 NDFIP2 NDRG2 NECAB1 NECAP1 NECTIN3 NEFM NEGR1 NELFA NET1 NEURL1 NEUROD2 NF1 NF2 NFASC NFE2L1 NFIX NHERF1 NHSL3 NIBAN1 NID2 NIN NIPAL2 NKIRAS1 NME1 NME2 NME4 NME9 NMNAT2 NNAT NOLC1 NOP53 NOS1AP NOTCH3 NOX4 NPIPA7 NPPA NPTN NR2E1 NRCAM NRG4 NSMF NT5DC3 NTM NTRK2 NUDCD1 NUDT1 NUDT5 NUMA1 NUMB NUPR1 NUSAP1 NUTF2 NXT2 OAS2 OAZ1 OCRL ODR4 OMG OPHN1 ORC1 OSBPL6 OSBPL8 OSBPL9 OTOGL OTUB1 OXR1 P4HB PABIR2 PACSIN2 PAFAH1B1 PAICS PAIP1 PAK1 PAK3 PANK4 PARP6 PARPBP PCDH11X PCDHGA11 PCMT1 PCOLCE2 PCSK2 PDE1B PDE4DIP PDIA6 PDZD4 PDZD9 PDZRN3 PEDS1 PER1 PFKFB3 PFN1 PFN2 PGM3 PHACTR1 PHACTR3 PHB2 PHF14 PHF21A PHF23 PHF3 PI4K2B PI4KA PIANP PICALM PIF1 PIGC PIGU PIK3R1 PIKFYVE PIP5K1C PITPNB PITPNM3 PKM PKMYT1 PKP4 PLA2G6 PLAAT3 PLCD3 PLCE1 PLCH1 PLD3 PLEKHA1 PLEKHA4 PLEKHA5 PLEKHG2 PLEKHH1 PLEKHM2 PLIN2 PLK2 PLOD2 PLOD3 PLP1 PLPPR4 PMP22 PMPCA PNCK PNKD POGLUT3 POLDIP3 PORCN POSTN PPEF1 PPFIA1 PPFIA2 PPFIA3 PPFIBP1 PPIA PPME1 PPP1CA PPP1R12A PPP1R12B PPP1R1A PPP1R37 PPP1R9A PPP2CA PPP2R5B PPP3CB PPP5C PRAF2 PRC1 PRDM2 PRELID1 PREPL PRKACB PRKAR1B PRKCB PRKCE PRMT2 PRPF18 PRPF40A PRRC2C PRRT2 PRSS16 PRTFDC1 PRXL2B PSAP PSD PSD3 PSIP1 PSMA5 PTBP3 PTCHD4 PTER PTGER3 PTGR1 PTK2 PTK2B PTK7 PTMS PTPA PTPN2 PTPN5 PTPRC PTPRD PTPRF PTPRK PTPRM PTPRN2 PTPRO PTPRS PTPRZ1 PTS PTTG1 PUF60 PUM2 QDPR QKI R3HCC1 R3HDM1 R3HDM2 RAB11FIP3 RAB11FIP4 RAB26 RAB29 RAB37 RAB3C RAB6A RAB7A RABEPK RABL6 RAD51B RALBP1 RALGAPA1 RAMP2 RANGAP1 RAP1A RAP1GAP2 RAPGEF2 RAPGEF4 RAPGEF5 RASA4 RASGRF1 RASL10A RASL10B RBFOX3 RBM12 RBP1 RCAN1 RDX REPS2 RERE RETREG2 REXO1 RFWD3 RGL1 RGS1 RGS4 RGS5 RHBDD2 RHOC RILPL1 RIMS2 RMDN3 RNASE1 RNASEH2A RNASET2 RND1 RNF130 RNF138 RNF19A RNF6 ROBO2 ROGDI RPH3A RPL13 RPL13A RPL18A RPL19 RPL36 RPN2 RPP30 RPS16 RPS20 RRM2 RTBDN RTL9 RTN1 RTN2 RTN4 RUNX3 RUSC1 RYR2 S100A6 S1PR3 SATB2 SBF1 SCAMP1 SCAMP5 SCN2A SCN3A SCN4B SCN8A SCP2 SDC2 SDK2 SEH1L SELENOT SELENOW SEMA6B SEPTIN11 SEPTIN2 SEPTIN4 SEPTIN5 SEPTIN6 SEPTIN8 SEPTIN9 SERP2 SERPINB6 SERPINE1 SERPINH1 SERPINI1 SETD5 SF3A1 SFRP4 SFXN5 SGIP1 SGMS1 SGO1 SGO2 SH3BP2 SH3GLB1 SH3GLB2 SH3KBP1 SH3PXD2A SHANK1 SHANK2 SHANK3 SHISA5 SHQ1 SHTN1 SIDT1 SIL1 SIN3B SIPA1L1 SLC12A5 SLC12A6 SLC16A1 SLC17A7 SLC1A2 SLC1A6 SLC20A2 SLC22A17 SLC22A25 SLC25A25 SLC25A4 SLC26A4 SLC29A1 SLC2A13 SLC30A3 SLC30A7 SLC41A1 SLC4A10 SLC4A7 SLC60A1 SLC7A14 SLC8A1 SLIT1 SMAD3 SMAP1 SMARCA1 SMARCA5 SMARCD3 SMARCE1 SMC4 SMG7 SMPD3 SNAP25 SNRPB SNRPB2 SNRPC SNRPD3 SNRPG SNU13 SNX21 SORBS1 SORBS2 SOSTDC1 SP140L SPAG9 SPARC SPART SPAST SPEG SPG21 SPICE1 SPOCD1 SPRED2 SPTBN2 SPX SRC SRCAP SREBF2 SRGAP3 SRI SRPK2 SRRM3 SRRM4 SRSF7 SSBP4 SSR1 ST3GAL5 ST6GAL2 STAMBP STAR STARD3NL STAT4 STK32C STK33 STRC STRN4 STUM STX1A STX1B STXBP1 STXBP5 SUMO1 SUOX SUPT3H SUPT5H SV2B SVIP SYN3 SYNE2 SYNGAP1 SYNGR1 SYNJ1 SYNM SYNPO SYNPR SYP SYT14 SYT15 SYT5 SYTL2 TACC1 TACC2 TADA3 TAF1 TAFA2 TANC2 TAPBPL TBC1D9B TBR1 TCERG1L TCF12 TCF4 TCOF1 TENM1 TENM3 TENT4B TESC TESK1 TESPA1 TEX261 TEX264 TEX9 TFPI TGFB1I1 TGIF1 TGIF2 THOP1 TIAM2 TICRR TIPIN TLCD3B TLE5 TLN2 TM2D3 TMBIM1 TMBIM6 TMCO1 TMED10 TMEM130 TMEM140 TMEM14C TMEM179B TMEM18 TMEM183A TMEM259 TMEM50A TMEM63B TMEM98 TMT1A TNFAIP8 TNFRSF19 TNNT2 TNRC6A TOLLIP TOM1 TOM1L2 TOX2 TP53BP2 TPD52 TPD52L1 TPD52L2 TPM1 TPM2 TPM3 TPRKB TPX2 TRAF3 TRAPPC1 TRAPPC3 TRAPPC9 TRIM17 TRIM22 TRIM54 TRIM56 TRIM9 TRIO TRIP12 TRPM2 TRPM8 TSC1 TSEN15 TSPAN3 TSPAN7 TTC38 TTC9B TUBA1C TUBA4A TWF1 TYMS TYROBP TYW3 UBALD2 UBE2D3 UBE2K UBE2L3 UBE2M UBE3A UBR4 UBXN1 UGDH UGT8 ULK1 UNC119 UNC13C UNG URGCP UROS USF1 USP45 UST UTRN VAMP2 VAMP3 VAV2 VDAC3 VGLL4 VIPAS39 VMP1 VPS13C VPS13D VPS35 VPS37A VPS8 VSNL1 VSTM2A VTI1A VWA3B VWC2L VXN WDR17 WDR37 WDR76 WDR90 WEE1 WIPF1 WSCD2 XPR1 YAF2 YBX2 YBX3 YIF1A YIPF4 YJEFN3 YPEL3 YPEL4 YPEL5 YWHAE YY1 ZBED11 ZBTB16 ZBTB35 ZCCHC7 ZDHHC14 ZDHHC8 ZFAND5 ZFHX4 ZFYVE21 ZFYVE27 ZFYVE9 ZMAT4 ZMIZ2 ZMYND8 ZNF17 ZNF20 ZNF207 ZNF236 ZNF3 ZNF358 ZNF365 ZNF45 ZNF483 ZNF589 ZNF649 ZNF678 ZNF706 ZNF800 ZYX
Column: 41467_2022_28253_MOESM5_ESM.xlsx-SUPPA2_events-Gene
Caption: Supplementary Data 3

Paper: PMC8803922 (part 2 of 2)
